Paper: PMC2890329
Gene lists read by software from the paper's tables and supplementary files (Rummagene). Names were converted to human gene symbols, whatever the organism studied; row order is not kept.

Column: 12042_2008_Article_9020.nxml--Unnamed_0
Caption: determine if the timing of expression is conserved across species [4, 8, 14, 18, **2**]  Time-of-day (phase) expression of circadian clock orthologs across speciesCCA1LHYPRR1/TOC1PRR3PRR5PRR7PRR9ELF3ELF4GIFKF1ZTLLUX
Genes (7): ELF3 PRR7 PRR5 TRNT1 PRR3 PRR9 ELF4
